Paper: PMC12811477 (part 1 of 2)
Gene lists read by software from the paper's tables and supplementary files (Rummagene). Names were converted to human gene symbols, whatever the organism studied; row order is not kept.

Column: mmc2.xls-Plasma__CR_12_DOWN-hsa-mir-4659a-3p; mmc3.xls-Plasma_TX_12_DOWN-hsa-mir-4659a-3p
Genes (226): A1CF, ABI2, ACADL, ACSL6, ACVR2B, ADRA2B, AGO1, AMOTL1, ANKRD49, ANKRD50, APOL6, ARFGEF3, ARHGAP21, ARID2, ARID4B, ARPP19, ARSJ, ARSL, ASCL1, ASXL3, ATP1B4, BCLAF3, BDKRB2, BDP1, BPNT1, BRD3, C15orf40, C1S, C2CD4A, CALM1, CAPRIN1, CCDC137, CCL16, CCRL2, CD200, CD226, CDC73, CDH8, CDK13, CDKN1A, CHMP3, CLDN16, CLNK, CMKLR1, COL4A4, COQ7, CRISPLD2, CSNK2A1, CSRNP3, CSRP3, CYB5R4, DCAF7, DCTN3, DDX3X, DIAPH2, DIP2A, DLC1, DOCK4, DR1, DUSP1, DUSP28, EED, EIF1AX, EMCN, EPGN, ERGIC1, ESRP1, FAM13B, FAM204A, FAM227A, FAM81B, FAXC, FBXO42, FCRL4, FEM1B, FGF2, FNDC5, GABRB1, GORAB, GREM1, GRIK3, GYS2, HAS2, HAUS5, HBEGF, HS3ST1, IER5, ITPRIPL2, KCTD12, KPNA4, LGSN, LSAMP, LYRM2, MAFG, MAGEB4, MAK16, MATR3, MECP2, METTL15, MEX3C, MFHAS1, MMD, MOB3B, MPRIP, MSH3, MYLIP, MYOCD, NAGK, NEGR1, NFIC, NFKBID, NKIRAS2, NLRP9, NOL9, NOVA2, NPRL3, NPTX2, NUDT3, ONECUT3, OSCP1, PCDH17, PELO, PHB2, PHLDA3, PINX1, PLAAT3, PLCL1, PLCXD3, PLEK, PLEKHA8, PLGRKT, POLQ, POTED, PRKCB, PRKG2, PROX2, PRRG4, PTDSS1, PTPN11, PURB, RAB3IP, RALGAPA1, RBM41, RBM47, RNF103-CHMP3, RNF111, RNF145, RPL7L1, RRAGC, SACK1F, SAMD5, SC5D, SCNN1G, SEC24A, SEMA6D, SERTAD2, SETD7, SH3GLB1, SH3TC2, SHPK, SHROOM4, SLC1A1, SLC25A46, SLC26A7, SLC35B3, SLC38A9, SLC5A12, SMG1, SOCS5, SPOP, SRSF12, SSTR2, STARD3NL, SUCLG2, SURF4, SUSD5, SYNJ2BP, SYT7, SYTL4, SZRD1, TADA2A, TASOR, TBL1X, TENM1, TENM4, TGFBRAP1, TGOLN2, TIGD2, TIGD5, TLR4, TMCO1, TMEM151A, TMLHE, TMPRSS11B, TNFAIP3, TNFRSF13C, TNRC6B, TNRC6C, TNS1, TRAPPC13, TSHZ2, TSLIG3B, UFD1, UGT8, UNK, UQCRB, USP13, VDR, WNT16, YES1, YOD1, ZDHHC20, ZG16, ZKSCAN4, ZNF200, ZNF208, ZNF22, ZNF260, ZNF280B, ZNF385D, ZNF48, ZNF518B, ZNF688, ZNF701, ZNF747, ZNF749

Column: mmc2.xls-Plasma__CR_24_UP-Plasma__CR_24_UP
Genes (291): ABCE1, ABHD2, ACSL3, ADAM17, ADAMTS5, ALG1, AMER1, AMPD3, ANAPC16, ARF1, ARID1A, ARK2N, ARLN, ASAP2, ASH1L, ATF6B, ATF7IP, ATP9A, BCAT1, BMAL1, BTBD3, CABLES1, CAMLG, CAPZA1, CBFB, CCBE1, CCDC117, CCDC158, CCDC9B, CD1D, CD59, CDC14B, CDKL2, CDKN1B, CELSR3, CHMP1B, CKS2, CLN8, CLNK, CNIH1, CNNM3, COA8, COL4A3, CRNKL1, CTDSPL2, CTNNA3, CXCR5, DAZAP1, DDX21, DENND4C, DEPDC1B, DGKE, DNAAF3, DYNC1LI2, EIF1AX, EIF2S2, ELAPOR1, ELK3, EMP2, ENAH, ERI1, ESR1, ETV3, EXD2, EXOC2, FANCC, FAXC, FBLN2, FBXL13, FDX1, FEM1C, FHIP2A, FOXN2, FRMD5, FUNDC2, G2E3, GABRB3, GATM, GBP6, GGCX, GIN1, GJD3, GMPR, GNPTAB, GPC4, GPC5, GRB2, GRIK4, GRK2, GSKIP, GSR, GTF2B, HAS3, HAUS6, HCFC1, HES7, HHIP, HINT1, HMGB1, HMGN2, HNRNPU, HOXA9, HSBP1, HSPA14, HSPA1B, HSPA5, HYCC2, ICOSLG, ID4, IER2, IFT56, IGF2BP1, IGF2BP3, IGSF9, IL6R, ILDR1, IMP3, INTU, ITPRIPL2, KANSL1, KCNJ15, KCNK10, KDM5A, KHSRP, KIF1B, KLHDC10, KRAS, LAMTOR1, LIMD1, LLGL2, LMAN1, LMBR1, LNPK, LONRF3, M6PR, MAP3K1, MAPKAPK5, MEF2C, MFAP3, MGARP, MICA, MKNK2, MKRN3, MOB1B, MPZL1, MRGBP, MRO, MRPS10, MTF2, MTMR3, MTPAP, MYBPC1, MYO6, NEK7, NHLRC2, NHLRC3, NHSL1, NRBF2, NUDCD3, NUDT21, OTUD4, OXSR1, P2RY10, PALM2AKAP2, PDCD4, PDGFRA, PDZD8, PF4, PGK1, PGM2, PHAF1, PHB2, PHF12, PHF19, PKIA, PKN2, PLXNA4, PNRC1, POGK, PPIP5K2, PPP2R5E, PSAT1, PSMA2, PSPC1, PTBP3, PTPRB, PTPRG, PURA, RAB5IF, RABIF, RARB, RASGEF1A, RCC2, RECK, RESF1, RGPD4, RHOB, RIMS4, RNF2, RPL10A, RPS16, RSRC1, SAR1B, SCIMP, SEMA4D, SEMA4F, SERBP1, SIX4, SKI, SKIL, SLC16A1, SLC25A11, SLC25A43, SLC35D1, SLC71A2, SLCO3A1, SNAI2, SNCB, SNX12, SOAT1, SOX4, SPATS2L, SPC25, SPPL3, SPRY1, SSU72, ST6GAL2, STX4, SUB1, SUGT1, SUZ12, SYNCRIP, SYT2, TBC1D22B, TCF24, TENT4A, TEX55, TGFBR3, TJP1, TM7SF3, TM9SF3, TMCC3, TMEM18, TMEM64, TMLHE, TNFAIP3, TNFSF15, TOR1AIP2, TRIM35, TRIM45, TRIM72, TRMT9B, TRUB1, TSC22D2, TSPAN3, TVP23C, UFM1, UGCG, UNC93A, VCAM1, VDR, VEZF1, WEE1, WTIP, XKR6, XRN2, YES1, YY2, ZBTB10, ZC3HAV1L, ZFHX3, ZIC2, ZNF100, ZNF207, ZNF280B, ZNF460, ZNF566, ZNF574, ZNF581, ZNF583, ZNF607, ZNF608, ZNF620, ZNF652, ZNF749, ZNF81, ZNF829, ZNF99, ZRANB1, ZSCAN12, ZYG11B

Column: mmc2.xls-Plasma__CR_24_UP-Unnamed_5
Genes (91): ADSS2, AGPAT4, AMFR, ASXL2, ATP6V0E1, BID, CA6, CCN1, CDC42, CLMP, CMTM4, COL19A1, COX6C, CSNK1G3, CYP2B6, DLGAP2, DR1, DUSP28, EGR2, ERI1, FOXL1, FXR1, GAL, GARRE1, GIGYF1, GPBP1L1, GPC5, GPI, GYS1, HACD3, HAUS3, HINFP, HMGB2, HMGN2, HOXA11, ITGBL1, KCNMB1, KLHDC3, KPNA4, LONP1, LRRC20, MCM8, MIOX, MON2, MTPN, NCKAP1, NF1, NR4A3, OTUD3, PGM3, PKIA, POTED, POTEG, POTEM, PTEN, RASSF3, RBM33, RBM48, RMND5A, RPL15, RTTN, SIX1, SLC16A7, SLC71A1, SMO, STK40, STRBP, STX1B, SVEP1, TAF1D, TENT5C, TMEM11, TMEM45B, TMEM67, TNFRSF21, TNPO1, TRMT5, UGT8, UNG, USP28, VANGL1, VPS13D, WAPL, YTHDC1, YWHAQ, ZBTB8B, ZCCHC14, ZNF268, ZNF566, ZNF583, ZNF747

Column: mmc2.xls-Plasma__CR_24_UP-Unnamed_11
Genes (10): ACTB, FUBP1, KCNB1, KDM2A, KLHL15, MXRA7, MYBPC3, MYOCD, PABPN1, USP48

Column: mmc2.xls-Plasma__CR_24_UP-Unnamed_16; mmc3.xls-Plasma_TX_24_UP-hsa-mir-143-5p
Genes (384): AASDHPPT, ABCF1, ABL2, ACAA2, ACOT9, ACTR5, ADCY2, ADCY9, ADH4, AFF1, AFF2, AGAP9, AGMO, AGO3, AK3, AKAP5, AKR7L, ALG1, ALG14, ALOX5AP, ANG, ANGEL2, ANKRD11, ANKRD36, AP1S1, APOBEC3A, ARHGEF5, ASB6, BAMBI, BCL7B, BLOC1S6, BMS1, BNIP2, BORCS7, BROX, BSN, BTBD19, BTLA, BTN3A2, C3orf62, CACNG8, CAPZA1, CCDC170, CCS, CDKL1, CENPM, CEP89, CGN, CHDH, CISD2, CLK4, CNBP, CNDP1, COMMD9, COXFA4L3, CRISPLD2, CRKL, DBT, DCAF7, DCP1A, DENND2C, DEPDC1B, DGKE, DNAJB13, DNPEP, DOCK11, DUSP3, DYRK1A, ECE1, EEF2K, ELF4, ELK1, EMC3, ENOX2, ENPP6, EPHA4, ERBB3, ERC1, ERGIC1, ESCO1, ESF1, ESYT2, F2, FADS6, FAM229B, FAM241A, FAM9B, FANCC, FBXO27, FFAR1, FHL2, FICD, FITM2, FKBP8, FLG2, FMN1, G3BP2, GALNT6, GID4, GINM1, GINS4, GK5, GLCE, GLG1, GLRX5, GMEB1, GNB4, GPR155, GPSM2, GRK4, GSTM3, GTF2F1, HACD4, HAS3, HDAC7, HEATR5A, HEBP2, HEYL, HLA-E, HNRNPUL1, HS3ST1, HSPA4L, IBA57, IDS, IFT54, IL2RA, INO80, IRF1, IYD, JPH2, KAT7, KBTBD2, KCMF1, KCNA7, KCNE4, KDM6B, KIAA1143, KLF10, KLHL7, KLK2, KPNA4, KRABD2, KRI1, LAPTM4A, LEAP2, LEFTY1, LIMS1, LIN52, LRAT, LRCH3, LRIG2, LRRC3C, LUZP1, LYN, LYRM4, MAFF, MAGT1, MAP3K2, MAPK1, MAPK8IP3, MAT2A, MCAM, MCM8, MEAF6, MED7, MEMO1, METTL27, MGAT1, MGRN1, MIMS2, MKLN1, MLXIP, MOCOS, MOGAT1, MOGAT3, MPLKIP, MRI1, MRPL17, MRPL57, MRPS23, MRPS25, MSANTD4, MSRB1, MT-CO2, MT1A, MT1E, MTAP, MTFR1, MTO1, MYCBP, MYH2, MYLIP, NAGK, NCBP3, NDUFAF3, NETO2, NFX1, NKPD1, NPAS3, NPLOC4, NUDT3, OLA1, OPTN, ORAI2, ORC4, OSBPL10, OTUB1, PAOX, PAQR5, PARVB, PEX2, PEX26, PGAM1, PGAM4, PGAM5, PGBD4, PGBD5, PGCKA1, PHGDH, PHLDA3, PIGO, PIK3R2, PKNOX1, PLEKHB2, PLEKHM3, PLXDC2, POFUT1, POGLUT3, POLD4, PPIC, PPWD1, PRMT3, PROSER2, PTCD3, PTPN2, PUS10, PXMP4, QPRT, RAB10, RAB12, RACGAP1, RAD21, RAP2B, RBL1, RBM23, RBM43, RBMS2, RDH10, REEP3, RGS9BP, RHBDL2, RNF146, RNF170, RNF19B, RNF216, RNF222, RPL10A, RPP14, RPS6KA5, RRP36, RSPH3, SACK1F, SAMTOR, SAR1A, SBNO1, SCD, SCO1, SEC14L4, SEC22C, SEC23B, SESN3, SGO1, SIGLEC6, SIK2, SLC16A10, SLC16A5, SLC1A5, SLC25A33, SLC25A46, SLC36A1, SLC4A1, SLC60A2, SLC68A1, SMG1, SMYD4, SNX22, SPECC1, SPIB, ST3GAL1, ST3GAL2, ST3GAL5, STK35, STXBP2, SULT1B1, SYNPO2L, SYT15, TAS2R5, TAX1BP1, TBPL1, TCEANC2, TDRD1, TECPR1, TECPR2, TEP1, TFDP1, TFDP2, THAP2, THRA, TIAL1, TIGD6, TIMM29, TLCD4, TMEM109, TMEM120B, TMEM168, TMEM250, TMEM40, TMEM43, TNFSF14, TNPO3, TNRC6A, TOMM70, TRAF3IP2, TRUB2, TSHZ2, TSPAN14, TSPAN31, TSPAN6, TTLL5, TUBD1, UBE2G2, UGGT1, UNC13A, UROS, UTP4, VEZT, VMA21, VSIG1, VWC2, WASF2, WASL, WDR17, WIPF2, WSB1, WWC1, XKR4, XPNPEP3, XPO5, YIPF4, YIPF5, YME1L1, YTHDC1, YWHAB, ZBTB18, ZBTB5, ZBTB8A, ZC3H15, ZDHHC6, ZFP14, ZMAT2, ZNF106, ZNF117, ZNF138, ZNF154, ZNF226, ZNF264, ZNF281, ZNF320, ZNF347, ZNF460, ZNF485, ZNF507, ZNF573, ZNF620, ZNF621, ZNF655, ZNF736, ZNF74, ZNF772, ZNF805, ZNF841, ZNF85, ZSCAN29, ZYG11B

Column: mmc2.xls-Muscle__CR_12_DOWN-hsa-miR-7641
Genes (135): ADCYAP1, AKAP6, ALG14, ANG, ARID1A, ARL10, ARL5C, BANK1, BRMS1L, BTN3A2, CABP4, CC2D1B, CDK4, CDKL1, CDKN3, CEP170, CHD9, CHSY1, CIAO1, CMBL, COQ7, COX20, CYTIP, DGKE, DIP2A, DNAJC22, DOCK11, DRP2, EIF4E, EPGN, ETNK1, EXO5, FAM180B, FKBP14, FLYWCH2, FSD2, GARIN1A, GINM1, GLG1, GNE, GNPNAT1, GOLGA7B, GOT1, GSTM3, GTF2H5, HEYL, HIF1AN, HINFP, HSPA4L, IGF1, IGSF6, IL6R, JPH2, KLB, KRABD2, LRRC3C, LYSET, MAPK1, MFSD8, MOGAT3, MTMR10, MTO1, MYLK3, MYOZ2, NPTXR, NUDT7, ORAI2, ORC1, P2RY10, PAQR5, PHLDA3, PIM3, PLSCR1, POC1A, POTEG, POTEM, PPP1R15B, PPWD1, PUS10, PWWP2A, PYGO1, QRFPR, RAB11FIP1, REL, RNF115, RNF122, RTTN, SACK1F, SAR1A, SCN7A, SCO1, SERF2, SHISA9, SIM2, SIX1, SLC30A4, SLC7A14, SNTB2, SOCS5, SPIB, STARD4, SYAP1, TAOK1, TECPR1, TFDP2, TGIF2, TIMM29, TLK2, TMEFF2, TMEM215, TNFSF14, TRIM10, TRIM66, TRIP4, TSPAN14, TSPAN6, UEVLD, UFM1, UGGT1, USP1, USP14, WDR26, YIPF4, YIPF5, ZNF256, ZNF320, ZNF436, ZNF451, ZNF652, ZNF665, ZNF677, ZNF786, ZNF799, ZNF845, ZSCAN9

Column: mmc2.xls-Muscle__CR_24_DOWN-hsa-mir-658; mmc3.xls-Muscle_TX_12_DOWN-hsa-mir-658
Genes (165): ADSL, AGO2, ANKDD1A, ANKRD52, ARGFX, ARHGAP1, ARMH3, ATP5MJ, C11orf98, C3, CBY3, CCDC125, CCDC38, CCNF, CD180, CDC42EP4, CDK9, CEP43, CHST12, CNBP, DENND2C, DNLZ, DNTTIP2, DUSP28, ELAVL3, EMILIN2, ENG, ENTPD5, EXPH5, FADS1, FAM163A, FAM241A, FBXL16, FBXW2, FECH, FN3KRP, FNBP1, FNIP1, FOXK1, FXN, FXYD1, GCNT3, GIPC1, GJC1, GM2A, GNPTAB, GNS, GPALPP1, GPR27, HASPIN, HELZ, HSP90B1, IRAK1BP1, IREB2, IRGQ, ITGAX, JAM2, KBTBD12, LILRA5, LIMS2, LIPG, LPIN3, LRRC3C, MAPKAPK5, MAST3, MCF2L2, MCU, MDM4, MED16, MED29, METTL14, MIDN, MLH1, MOCS3, MRI1, MRPS21, MRPS23, MTPAP, NACC1, NACC2, NCKAP1, NCOR2, NF2, NMNAT1, NT5DC3, ORAI2, OSMR, OTUD7B, PAK2, PDK3, PHF7, PIGO, PIK3CD, PLEKHG3, POU3F3, PPP1R3G, PRPS1, PRPS1L1, PRR13, PRRC2B, PTGR2, PTPRF, RAB11B, RAB33B, RANBP6, RBBP8, RBM28, RBM4B, RBMS2, RESF1, REXO1, RFTN2, RILPL1, RNF125, RNF20, RPH3AL, RPL27A, SCO1, SDHAF1, SIGLEC9, SLC10A6, SLC24A4, SLC7A5, SLX4, SMC5, SNAP23, SOX12, SPATS2L, SPRED1, SPRY4, SRSF1, STAT2, SYAP1, TANGO2, TBC1D15, TBC1D24, TIAL1, TLN2, TMEM44, TNNI1, TOR1B, TOR4A, TPM3, TRAPPC2, TRMT2B, TRUB2, TTLL1, TVP23C, TYRO3, UQCC3, VENTX, VPS18, VPS35, VPS53, ZC3HAV1L, ZDHHC24, ZMYM1, ZNF141, ZNF33A, ZNF35, ZNF490, ZNF549, ZNF560, ZNF584, ZNF607

Column: mmc2.xls-Muscle__CR_24_DOWN-hsa-mir-195-3p
Genes (94): ABCG2, ACBD5, AGMAT, AGO2, ALDH1A2, AMOTL1, ANP32E, AP3B1, AR, ARL6IP1, ATP6V1C1, B2M, BID, BMI1, CADM2, CBS, CCDC14, CCN2, CCNT1, CCT4, CD302, CDC25A, CDK2AP1, CDK6, CLCN3, CLTC, CMTM6, COMMD3-BMI1, CUL2, DENND1B, DROSHA, DSC3, DYRK2, EI24, ERBIN, ERGIC2, FGF2, FRK, GRPEL2, HOXA10, HOXA9, IGFBP5, IPO7, KLHL15, LPP, LRIG2, LY75, LY75-CD302, MFN2, MLX, MRPS30, MTHFD2L, MYC, NACC1, NFATC2IP, NRIP1, NUS1, OBI1, PABPC4L, PAIP2, PPIF, PREPL, PRKAA1, PTAR1, PTPN14, RAB1A, RAB6A, RBBP6, RHNO1, RNF44, RPS4X, RPS6KA5, RSBN1, SH3BP5, SH3GLB1, SUB1, SULT1B1, TBC1D15, TENT4A, TM9SF3, TMEM117, TMEM68, TNPO1, TUBB2A, UBE2D3, UBE2E3, UBE2I, USP46, VSNL1, WASF2, YWHAG, ZFX, ZNF431, ZNF585A

Column: mmc2.xls-Muscle__CR_24_DOWN-hsa-mir-361-3p
Genes (142): ABCC1, ACACA, ACVR2B, ADRA2B, ALG1, AMER1, ANP32A, APC2, APLN, ARGFX, ARHGAP21, ARHGDIA, ARHGEF17, ARL8A, ARRB2, ATN1, ATXN1, ATXN7L3, B4GALT7, BAK1, BCL2L1, BCL2L2, C1RL, CADM1, CBX6, CCDC38, CDC6, CEP135, CHD4, CIAPIN1, DEPP1, DGCR6L, DMPK, DUSP2, EEF1A1, EIF2B5, EMC10, EMP1, EPB42, EPOR, FAM135B, FBH1, FBLIM1, FOXH1, FSTL3, GCDH, GPD1, GRAP2, GSE1, H3-3B, H3-5, H3C15, HDHD2, HNRNPF, HOXD9, HYPK, IL36R, IP6K1, IP6K2, IRGQ, KCNC3, KCNE1, KSR2, LGR5, LHFPL3, LRFN1, LRIG1, LRRC38, LSAMP, MAOB, MFSD12, MFSD6, MKNK2, MRPL37, MTMR1, NACC1, NCAPD3, NFATC3, NFYA, NPAS3, NRL, NTN1, NUDT4, PAK4, PAQR8, PDCD11, PFN1, PHB2, PHLDA3, PNMA5, PPARGC1B, PPWD1, PRMT3, PRMT7, PRR15, PSMB5, PXMP4, R3HDM4, RAB44, RAX, RPS2, RTBDN, RXFP4, SEMA4D, SERPINH1, SH2B1, SIRAL2, SMOC1, SYNGR2, TBC1D5, THBS2, TLCD2, TM4SF1, TMEM138, TMEM245, TNFSF14, TRAF1, TRAF3, TRAP1, TTF2, UBALD2, UBE2I, VANGL2, VASP, VCAN, VCP, VPS18, VWA2, WNT10A, WRAP73, ZBTB16, ZBTB20, ZBTB46, ZC3H4, ZDHHC9, ZFP64, ZNF212, ZNF333, ZNF354B, ZNF460, ZNF566, ZSWIM9

Column: mmc3.xls-Plasma_TX_12_UP-hsa-mir-483-3p; mmc3.xls-Muscle_TX_12_DOWN-hsa-mir-483-3p
Genes (175): A4GALT, ACAD8, ADCY6, AGMO, ALDOA, AMDHD2, ANGPTL7, ATP2B1, BARHL2, BASP1, BBC3, BEST3, BHLHE40, BRCA1, BTBD3, C1RL, C2CD2, C8A, CAMK2G, CAPRIN1, CCDC174, CCN2, CCNG1, CDK4, CFHR5, CHD4, CHST12, CLIC5, CNOT6L, CRB2, CRIM1, CTSV, CWF19L1, DBN1, DCUN1D5, DEPP1, DEPTOR, DHX33, DLC1, DNPEP, DPY19L3, DPYSL5, EED, EI24, ERCC6L, EXOC7, F2RL1, FAM229B, FGF9, FGFBP3, FPR1, FRMD8, FRMPD4, FRS2, FTCD, GDPGP1, GM2A, GOT1, GPAT4, GPR137C, GRIN2B, GTPBP1, HPR, HRNR, HS3ST1, ICOSLG, IGF1, IL10RA, ILRUN, INTS15, KCTD16, KIAA0408, KLB, KSR2, LMAN1, MAK16, MAPKAPK2, MAZ, MDM2, MFN2, MMUT, MRM3, MRPS10, MSL2, MTCL3, NFKBID, NOAZFP, NOL9, NPR1, NT5DC1, NUDC, OSBPL10, PAFAH1B1, PALLD, PARD3, PARVA, PDE12, PER1, PGAM4, PGM3, PHF12, PHF21B, PI4K2A, PIK3C2B, PKP1, PLCG1, PLEKHH2, PPP1R11, PRKAB1, PRR15, PRRG4, PSMG1, PTP4A2, PURA, QTMAN, RAB3B, RAB5B, RAB5C, RAC1, RAN, RANGAP1, RAPGEF1, RASA4, RASGRF1, RBM22, RCAN1, RGP1, RHOA, RORA, RPS24, RREB1, RRP7A, RUNDC3B, S1PR1, SACK1F, SEC63, SHISA9, SLC25A32, SLC37A3, SMAD4, SMC1A, SMC2, SOD2, SORD, SPTA1, SREBF1, SRF, SURF4, SUSD5, TAB1, TACR2, TBC1D21, TBL2, TCAIM, TJAP1, TMEM151B, TMEM239, TNFRSF10A, TPI1, TSPAN1, TSPAN3, TUBGCP3, UNC5B, UPF1, USP22, VPS37A, XIAP, ZBTB4, ZFP64, ZFP69B, ZHX3, ZNF274, ZNF426, ZNF518B, ZNF566

Column: mmc3.xls-Plasma_TX_12_DOWN-hsa-mir-26b-3p
Genes (51): ABCG8, ABHD17C, ANAPC5, ANO8, ASXL2, BARHL1, C1orf210, CACNG2, CRLS1, EIF5A2, EPHX2, ESR1, FBXL20, FEM1B, FGF2, FOXK1, FPR1, GDE1, GJD3, KCND3, KCNIP3, LDLR, LGALS3BP, LIFR, MEAK7, MRS2, MT-CO2, NAV1, NCAM2, NCK1, NCR3LG1, NEURL1B, PDCD10, PITPNB, PPP1R11, PRKAA2, PRR3, PSME3, RCAN1, RNFT2, RNPEPL1, SERPINA3, SLC25A33, SNX27, SRD5A1, ST13, TP53INP1, TPI1, TRIR, UBE2Q1, ZNF793

Column: mmc3.xls-Plasma_TX_12_DOWN-hsa-mir-30d-3p
Genes (160): ADAM12, ADORA2B, AGTRAP, AKAP17A, ALDH9A1, ARL2BP, ARL6IP1, ARPP19, ATP6V0E2, ATP8B3, BAMBI, BCL2L11, BTD, C6, CACNA1E, CAMK4, CAMKV, CAMSAP1, CCDC25, CCDC86, CDK13, CDKN1B, CFAP91, COLEC12, COPS8, COX17, CRK, DGKH, DNAJC30, DSTYK, DYRK1A, EIF1, ELAPOR2, EMC3, ENPP5, ENTPD4, ENTPD5, EOGT, EPB41L4B, EPGN, ESYT1, ETV6, FAM107B, FBXO40, FMC1-LUC7L2, FOXP1, FXN, FZD6, GABRA2, GALNT10, GATAD2B, GLG1, GLO1, GNAL, GOLIM4, GPRC5A, GSTO1, HBEGF, HLA-B, HMGA2, HNRNPU, HS3ST1, HSD17B12, HSPA6, HYCC2, HYPK, IER3IP1, ITGA5, JCAD, KCNN3, KCTD6, KMT2A, KPNA2, KRAS, KRTAP5-9, LMNB1, LSM14A, LUC7L2, LY6K, MAML1, MDM4, MMAB, MORC3, MTHFD2, MYC, NBPF1, NBPF10, NBPF11, NBPF12, NBPF14, NBPF15, NBPF3, NCMAP, NEMP2, NIBAN2, NIN, NPTN, NR2F6, NUCB1, NUFIP2, NUP42, OLFML2A, PCSK2, PDE11A, PLAAT3, PNPLA3, PPARD, PPP1R2, PYROXD1, RAB31, RAB3IP, RASGRP3, RBMS2, RIMOC1, RNF217, RPH3AL, RSL1D1, RTP4, SCP2, SELENOT, SH3PXD2A, SH3TC2, SLC16A1, SLC1A2, SLC25A37, SLITRK4, SMCR8, SOS2, SRSF2, STARD8, STAU1, STMN1, SULT1C4, SUMO1, SUPT16H, SYT2, TACR3, TFAP2B, TIAL1, TMEM184C, TMEM242, TNFSF13B, TPR, TUBB2A, UBXN2B, UQCC6, VAV3, VCF1, VPS37A, VWC2L, WNT4, YTHDC1, YWHAG, YWHAH, YWHAZ, ZFHX3, ZFP36L1, ZNF134, ZNF268, ZNF587B

Column: mmc3.xls-Plasma_TX_12_DOWN-hsa-mir-183-3p
Genes (117): A1CF, ACTR2, ADAMTS9, AFTPH, ANAPC1, ANKRD27, ARF6, ARL4D, ATOX1, ATP10D, ATP5MK, BDP1, BRD3, CC2D1B, CDK6, CHMP1B, CHST15, CLCN3, CLIC1, CLN8, COQ10B, CREBL2, CTNNB1, CYSTM1, DEFB107A, DEFB107B, DGKH, DLX4, DNAJB4, DYNC1LI2, E2F3, ENAH, ENDOU, EPC2, ESD, FAM241A, FAM3C, FEM1C, FNBP1, FSTL4, GABRB1, GFPT1, GPR137B, HEMK2, HEY2, HMGB2, HNRNPA1, HNRNPC, HNRNPR, IBA57, INCENP, INTS8, ITGB1, KBTBD2, KCNT2, KCTD12, KIF23, KLHL31, KMT2A, LAMA2, MYCBP, N4BP2, NAMPT, NDUFA12, NEGR1, NRF1, OSBPL8, OTOG, PAQR5, PFN4, PHACTR2, PLEK, PROM1, PURA, RAB5C, RAC1, REPS1, RIOX2, RNF145, RNF213, RPRD2, SCO2, SFXN1, SH3RF2, SH3TC2, SLC71A1, SMYD1, SMYD2, SNRPD1, SOD2, SPTLC2, SREK1IP1, SRSF1, STARD13, TARDBP, TFDP2, TFIP11, TLCD5, TMEM67, TRIM17, WDR26, WNT5A, XKR7, XYLB, ZNF107, ZNF117, ZNF138, ZNF208, ZNF254, ZNF257, ZNF267, ZNF281, ZNF431, ZNF451, ZNF675, ZNF682, ZNF99

Column: mmc3.xls-Plasma_TX_12_DOWN-hsa-mir-26a-2-3p
Genes (59): AAK1, ABHD2, AFF2, ANP32B, ASB16, BIRC5, CCDC149, CEP126, CSRNP3, CYTIP, DEPTOR, DMAC2L, FER, FGFBP3, GABRB1, GABRG2, GOSR1, HBS1L, HNRNPA3, INTS2, IYD, KANK2, KDELR1, KMT2A, LANCL3, LRPPRC, MCOLN2, NLN, PHF13, PKN2, PLSCR1, PPIP5K2, PRKCH, PSME3IP1, PTEN, RBM20, RPL36A-HNRNPH2, SAR1A, SCOC, SHISA6, SOWAHC, SRSF7, STX7, SYCE1, SYT17, TAB1, TIMM29, UPP2, USP42, UTRN, WSB2, ZBTB10, ZBTB18, ZKSCAN2, ZNF326, ZNF48, ZNF573, ZNF652, ZNF695

Column: mmc3.xls-Plasma_TX_12_DOWN-hsa-mir-545-5p
Genes (118): ABHD17C, ACTR2, ACVR2B, ADORA2B, AHR, AKIRIN1, AP1G1, AP3D1, APP, ARHGEF26, ARID2, BAG4, BNC2, CCND2, CEPT1, CLIC4, CMTM6, CNOT6L, CNTLN, COIL, DCAF17, DEK, DGKH, DIPK1A, DYNLL2, DYRK2, FAM13B, FGD4, FHIP2A, FXN, GABRA2, GMNN, GXYLT1, GXYLT2, HNRNPAB, HOXC13, IGF2R, IGFBP5, ITPRID2, JADE2, KBTBD6, KIAA1191, KIF2C, KIF3A, LATS2, LRIG1, MARVELD2, MCL1, MCMBP, MET, MID1, MKRN3, MORC3, MPZL1, MRPL17, MTDH, MYLIP, NAP1L1, NAPG, NBPF12, NDUFB6, NIN, NUCB1, PARM1, PEG10, PEX5L, PHAX, PHEX, PHF3, PLAGL2, PLEKHA3, PODXL, PRR14L, PURB, RAB37, RARB, RBM41, RIPK4, RNF111, RREB1, SERINC3, SH3TC2, SHLD2, SKIC3, SLC30A9, SLC35F5, SLC44A1, SLC7A2, SMG1, SPAG1, SRSF6, STS, STX1B, SYT2, TAF7, TAX1BP1, TM9SF3, TMEM33, TMEM68, TNFSF15, TRIR, TSC22D2, TTLL5, UBXN2B, UGCG, USP48, VPS33A, WNK3, WNT10B, XRCC6, YWHAZ, ZBTB33, ZIC5, ZNF426, ZNF460, ZNF573, ZNF678, ZNF99

Column: mmc3.xls-Plasma_TX_12_DOWN-hsa-mir-1537-3p
Genes (17): FMNL3, FOXK1, FZD1, GPR27, IL6R, INPP5B, NUCB1, PHLPP2, PLEKHM1, PMAIP1, RAB4A, SLC11A2, SPPL3, SZRD1, YBX1, ZDHHC20, ZNF581

Column: mmc3.xls-Plasma_TX_12_DOWN-hsa-mir-1260b
Genes (273): ABHD2, ABI2, ACAT1, ACKR5, ADK, AIFM2, ALDOA, AMDHD2, AMER3, ANGPTL7, APBB2, APLP2, APP, ARHGEF26, ARL6IP6, ATAD1, ATF6B, ATP5MC3, BACH1, BCAS4, BRD7, BTG2, BZW1, C3orf38, CACNA1A, CAPN13, CAPN7, CCDC152, CCDC174, CCT7, CD200, CD276, CD81, CDCA4, CDKN1A, CDKN1B, CEP89, CERT1, CISD1, CKB, CLCN2, CMTM6, CNNM2, CNNM4, COPA, CRK, CSNK2A1, CTPS1, DDX3Y, DHCR24, DHCR7, DHX30, DKK2, DNMT1, E2F3, EEF1A1, EIF4G1, ELAVL3, EMC7, ENO1, ENPP5, EPHB4, ERGIC1, ESM1, EZH2, F2, FCMR, FPR1, FRAT2, FUS, G3BP1, GABRB1, GAN, GAPVD1, GATAD2B, GCC1, GNPNAT1, GPAT4, GSTCD, GTF3C1, GTPBP4, HIPK1, HLA-DOB, HLX, HNRNPA1, HNRNPA2B1, HNRNPA3, HNRNPK, HOXD13, ICMT, IDH2, IFT38, IKZF2, IP6K1, JMJD6, KANSL3, KCNK13, KIF1C, KIF21A, KIF3A, KIFC1, KLF7, KRABD4, L2HGDH, LCLAT1, LGALS3BP, LHFPL2, LMAN1, LMNB2, LMX1B, LNPK, LRSAM1, MAFK, MCFD2, MCM3, MCM7, MCU, MDN1, METTL16, MEX3A, MFN2, MGST3, MIS18A, MKNK2, MN1, MRPL24, MRPL37, MTA3, MTCH1, MTCL3, MYO5C, MYORG, NBPF15, NCAPG2, NDNF, NFE2L1, NNT, NOL8, NSUN2, NSUN4, NUDT9, NUFIP2, NUP43, NUP98, OGG1, ORAI2, ORMDL2, OSBPL1A, OTUD5, PALM2AKAP2, PARP4, PDHB, PHETA2, PHF5A, PI4K2B, PIGR, PKM, PLOD2, POLR2A, POLR3D, POLR3G, PPIAL4A, PPP1R12C, PPP1R3D, PRC1, PRDM4, PRKAB1, PRKAR2A, PRKRIP1, PRMT3, PRNP, PSAT1, PTPRF, PURA, PXMP4, RAB19, RAB5IF, RABIF, RAN, RBMXL1, RCAN3, REL, RESF1, RETREG1, RIPOR2, RNF150, RPE, RPL10A, RPL3, RPL36A, RPL4, RPS15, RPS27, RPS6, RPS7, RRM2, RSL1D1, RUSF1, SCD, SCP2, SEC61G, SELENOI, SET, SETDB1, SF3B1, SFRP1, SKIDA1, SLC1A5, SLC25A3, SLC25A42, SLC27A1, SLC2A9, SLC31A1, SLC35E4, SLC39A8, SLC3A2, SLC7A1, SLC7A5, SMAD4, SMARCE1, SMOC1, SNF8, SORBS3, SP3, SPAG16, SPIN3, STK38, STMN3, STUM, TAF8, TARDBP, TEF, TFDP2, TGIF2, TIMM8A, TLE3, TLNRD1, TMED3, TMEM167A, TMEM181, TMEM59, TNFSF14, TNK2, TOMM20, TRIM27, TRPM3, TRUB2, TSC22D2, TSPYL1, TUFM, TXK, TXNRD3, UGT8, UNC119B, UNC13A, USP12, USP5, VCPIP1, VIPR1, VPS4A, WBP11, WDFY2, WDR62, ZC3H12C, ZCCHC24, ZNF101, ZNF207, ZNF233, ZNF367, ZNF500, ZNF507, ZNF618, ZNF829

Column: mmc3.xls-Plasma_TX_12_DOWN-hsa-mir-3611
Genes (98): ACTB, AHCY, AKR1B10, AKR7A2, ALG9, ANGEL1, ARHGAP35, ARID3B, AURKA, CA8, CASP5, CCNE2, CCNT1, CDC14B, CELF1, CHD3, CNGA3, COASY, COL9A2, CRTAP, CSNK1G1, CTSE, DAZAP2, EDAR, EIF4H, EXO5, EXOSC2, FYRD1, FZD5, GALNT4, GCG, GOLT1B, HGFAC, HMGA1, HNRNPU, HOXA10, HOXA13, HSPA13, KLHL24, LARP1, LSM1, MED8, MRO, MTMR6, MX2, NDUFA12, NR1D2, PA2G4, PAWR, PCGF3, PDE4D, PHF13, PLCE1, POC1B-GALNT4, PPP2R5C, PURB, RABGEF1, RAD23B, RBM12B, RBM23, RBM27, REEP3, REL, RNF41, RORA, SALL1, SFT2D2, SHOC2, SIAH2, SLC25A21, SLC25A23, SLC30A1, SLC5A3, SLC7A5, SLFN11, SOD2, SPAG9, SRD5A3, STOX2, SULT1B1, TFDP1, TG, TLR6, TMEM70, TOB2, TOR1AIP2, TXNRD1, UCK2, VKORC1L1, WEE1, WIPI2, WSCD2, ZBTB37, ZC3H12D, ZCCHC3, ZNF268, ZNF460, ZNF611

Column: mmc3.xls-Plasma_TX_12_DOWN-hsa-mir-4676-3p
Genes (55): ADORA2B, AKR1B10, ATP5MC3, BEND6, BMPR2, CALHM5, CCDC137, CCDC39, CDKN1B, CLASP1, CYP1A1, DOT1L, DSTN, EGLN1, EIPR1, EPM2AIP1, GFRA1, GOT1, HACE1, HARS1, HEYL, HOOK3, IRS1, ITPRIPL1, LAMC1, LIPA, LNPK, MAP3K1, MED4, MRPL19, MTDH, MVK, PDK3, PIGP, RAI1, REST, RHOBTB3, RPL7, RPS16, RTP4, SEMA6D, SHPK, SKI, SLC25A37, SMU1, TADA2A, TMCC1, TMED2, TXNDC16, UBE2D1, UGGT1, WNK1, ZMIZ2, ZNF621, ZNF799

Column: mmc3.xls-Plasma_TX_12_DOWN-hsa-mir-4799-5p
Genes (93): AAGAB, ACTR2, ACVR2B, ADAM9, ADAT2, AGO2, ALDH18A1, ARHGAP32, ARK2N, ATIC, ATXN3, BMP2, C21orf91, C4orf17, CCDC141, CCDC90B, CD55, CDC50A, CLIC4, CPA4, CREBRF, CSNK2A1, DAPK2, DCAF7, DKK3, DR1, EDEM3, EFNA5, EIF5A2, GCK, GNPNAT1, HIF1A, HNF4G, HPRT1, HYCC2, IMPG2, ITGA1, KDR, KIAA0408, KIF23, KITLG, KLF10, KRTAP4-9, LEPROT, MISO1, NDFIP2, NDUFA7, NOL9, NUBP1, NYAP2, ORAI1, OTUD7B, PAK2, PARP1, PI4K2B, PLEKHB2, POU2F1, PPP1CB, PRICKLE1, RAF1, RAMAC, RAP1A, RDH11, SARAF, SCN1A, SERBP1, SERTAD2, SGO1, SKIL, SLC10A7, SLC12A7, SMAD4, SMU1, SREK1IP1, STX6, STX7, SUGT1, TAF1D, TBCEL, TIPARP, TJP1, TK1, TLX3, TMEM170A, UBB, VN1R1, ZBTB10, ZBTB18, ZNF107, ZNF347, ZNF460, ZNF555, ZNF75D

Column: mmc3.xls-Plasma_TX_12_DOWN-hsa-mir-6758-3p
Genes (107): ABLIM1, ACSM2A, ACSM2B, ADCYAP1R1, ANKMY1, APOL6, ATP9A, ATXN7L3B, B3GALT5, CACNG2, CACNG8, CAMKV, CD300E, CLTC, CMKLR1, CTBP1, CYP4F11, DCX, DDX53, DNAJA1, DPH3, ENTREP3, FEM1B, FOXC1, FOXK1, FZD2, GABRA1, GBP4, GCK, GPBP1, GPR78, H2AC12, HLTF, HRK, HSD3B1, IARS1, IBA57, KIAA1614, KRT222, LETMD1, LMTK2, MAP3K9, MAP7, MDM2, MDM4, MEI1, METAP2, MIEF1, MKNK2, MTA3, NFATC2IP, NLGN4X, NNT, NSUN3, NUDT3, ODF4, ODR4, PAK3, PAK4, PARD3B, PEG10, POU6F1, PPM1A, PPP3R1, PRR13, PRR3, PTCHD3, RAB11FIP1, RBM12B, RDX, RHOQ, RPF2, RRAGC, RRP36, RRS1, RSPO1, SAMD7, SERTAD4, SETD5, SHLD1, SLC16A10, SLC39A1, SMIM7, SOD2, SPAST, STARD8, STEAP4, SUGT1, SYNGAP1, TAFA3, TBL1XR1, TBX18, TGFBR2, TM4SF1, TMEM120B, TMEM167A, TNFRSF13C, TPD52L3, TPM3, TTLL12, TYW3, UBE2QL1, YWHAB, ZBTB6, ZNF208, ZNF740, ZNF780A

Column: mmc3.xls-Plasma_TX_12_DOWN-hsa-mir-6791-3p
Genes (317): ABCB5, ABCG8, ABL2, ACO1, ACOT2, AEN, AGMO, AGO3, AGTPBP1, AJAP1, AKR7A2, ALDH6A1, ALDOA, ANGPTL3, ANGPTL7, ANKRD18A, AP1S3, APOH, APTX, ARHGAP29, ARL10, ASB16, ASB7, ATAD3C, ATG14, AURKA, BAIAP2L1, BHMT2, BMPR1A, BRMS1, BTBD9, BTN2A2, C14orf119, C1RL, C20orf144, C2CD2L, C3orf62, CABP4, CACNA1A, CAVIN4, CCDC69, CDC25A, CDT1, CENPI, CENPM, CEP104, CES2, CFAP107, CISD2, CNDP1, CNNM1, COMMD2, COMMD9, CRISPLD2, CTNS, DARS2, DCAF10, DCP1A, DDX19B, DENND5B, DFFA, DIO2, DNASE2, DTWD2, DUOX2, E2F2, EFEMP2, EFNA5, EGLN2, ENSA, ERCC6L2, ETFDH, EXOSC10, FAIM2, FAM151B, FAM229B, FAM241A, FCHSD2, FEM1A, FITM2, FKBP5, FKTN, FLYWCH2, GALNT10, GAN, GARIN1A, GATA6, GGPS1, GGT7, GIGYF1, GJD3, GLYAT, GNB4, GNPNAT1, GPR155, GRB2, GRK3, GSR, GSTM3, GTF2H5, GTF3C6, GYG2, HAUS3, HIP1, HLCS, HMGB1, HPSE, IDH2, IFT38, IGLON5, IKZF3, IMP4, INO80, IQSEC1, ITGA2, JPH2, JPT2, KCNMB1, KDELR1, KDSR, KIAA0408, KIAA1586, KLHL11, KLHL27, KRABD2, LAX1, LETM2, LIAS, LIMS1, LMAN2L, LMBR1L, LRIF1, LRIG2, LRP10, LRRC58, LSG1, LUC7L3, LYRM2, MACC1, MAFK, MAP3K9, MAPK1, MCL1, MCM4, MCM8, MED28, METTL14, METTL15, METTL21A, METTL2B, MEX3A, MFAP5, MFN1, MOB3A, MOG, MRE11, MRPL17, MRPS18A, MSANTD4, MTA3, MTO1, MTRF1L, MYLK3, MYOZ3, MYPN, NARS1, NAT14, NCKAP1, NDUFV3, NECAB3, NKD1, NKX2-2, NLRP12, NPR1, NQO2, NT5C1B, NT5C1B-RDH14, NT5C2, NUDT18, NUP42, OCIAD2, OGFOD1, OPA3, ORAI2, ORC6, OSBPL10, OXA1L, PAIP2B, PAK4, PALD1, PALM2AKAP2, PANK3, PARD3, PCCB, PCDHA6, PDLIM3, PDLIM5, PEX26, PHAX, PIAS2, PIGG, PIGO, PIWIL1, PKNOX2, PLEKHA2, PLEKHM3, POC1A, POFUT4, POLR3G, POU2F1, PRMT7, PRPF4, PRRT2, PSMB9, PTAFR, RAB3C, RAB40B, RABGAP1L, RACGAP1, RAPGEF1, RDH13, REEP2, RFC2, RGP1, RGS17, RILPL1, RNF149, RNF19B, RPL37, RRP36, RTTN, SAMD8, SAPCD2, SAR1A, SEC23IP, SERPINH1, SIT1, SLC10A6, SLC22A9, SLC23A1, SLC25A45, SLC26A2, SLC35B3, SLC35E1, SLC38A5, SLC4A4, SLC6A8, SLC7A11, SLC7A5, SLFN13, SMAGP, SMCR8, SNAP29, SNRPD1, SORBS2, SORD, SPN, SSBP2, ST3GAL2, STPG1, SVOP, SYAP1, TAB1, TAF1B, TESK2, THEM4, THY1, TIMM8A, TIRAP, TLCD2, TMCC2, TMEM151A, TMEM154, TMEM168, TMEM170A, TMOD3, TOP3A, TPGS1, TPRG1L, TRAF1, TRIM35, TSLIG3A, TSPAN14, TTLL12, TUBD1, TUBGCP5, TXNL1, TXNRD3, UBXN7, UGGT1, UGGT2, USP49, VEZT, VPS52, VTA1, WWC2, ZBTB24, ZDHHC15, ZFP36, ZKSCAN1, ZNF106, ZNF236, ZNF333, ZNF347, ZNF417, ZNF517, ZNF556, ZNF561, ZNF573, ZNF677, ZNF716, ZNF786, ZNF8, ZNF860, ZSCAN16, ZSCAN2, ZSWIM4
